Paper: PMC4406664 (part 2 of 3)
Source: Rummagene, which extracts columns of genes from supplementary tables. Genes are given as human symbols even where the study used another organism, and not in the table's order.

Column: acel0014-0352-sd2.xlsx-Time_to_maturity-Biological_GO_functions_for_genes_whose_expression_variation_associates_with_time_to_maturity
Genes (1320): A2M, AAAS, AADAT, AASS, AATF, ABCA1, ABCA3, ABCB11, ABCB4, ABCC2, ABCD3, ABCG2, ABHD5, ABL2, ACACA, ACAD8, ACADL, ACADM, ACADVL, ACE2, ACER2, ACLY, ACO1, ACO2, ACOX1, ACOX2, ACP3, ACSL5, ACSL6, ACVR2A, ADAM12, ADAM22, ADAM8, ADAMTS1, ADAP2, ADAR, ADCY1, ADGRB1, ADGRL1, ADK, ADM, ADORA1, ADORA2A, ADORA3, ADRA2B, ADSS2, AGAP2, AGK, AGPAT2, AGPAT3, AGTPBP1, AK1, AK2, AKAP11, AKAP12, AKAP5, AKAP6, ALDH18A1, ALDH6A1, ALDOC, ALG2, ALK, ALKBH7, ALPL, ALS2, AMN, ANGPT2, ANO3, ANOS1, AOAH, APBA1, APBB1, APC, APH1B, APOBEC1, APOBR, APOC2, APP, APTX, AQP4, ARFGEF1, ARG2, ARHGAP15, ARHGAP18, ARHGAP20, ARHGAP29, ARHGAP30, ARHGAP4, ARHGAP5, ARHGDIG, ARID5A, ARL1, ARL2, ARL4C, ARL6, ARPP19, ARSB, ASIC3, ASIC4, ASPA, ASPHD1, ATF1, ATF3, ATF4, ATG7, ATOH8, ATP11B, ATP1B1, ATP1B2, ATP2A2, ATP2B1, ATP5F1A, ATP5ME, ATP5PB, ATP6V0A2, ATP7A, ATP8B1, AUTS2, AVIL, AVPR1A, AVPR2, AXIN2, B2M, B3GALNT2, B3GALT1, B3GAT1, B4GALNT1, B4GALT2, B4GALT4, B4GALT7, BAD, BAG4, BCKDK, BCL10, BCL11B, BCL2L1, BCL3, BCO1, BCR, BEX3, BGN, BHMT, BIN1, BMP4, BMP7, BMPR1A, BPGM, BPNT1, BRAF, BST1, C1GALT1, C1QTNF1, C1QTNF2, C1QTNF3, C3AR1, C5, C5AR1, C7, CA8, CACNA1A, CACNA1D, CACNA1F, CACNA1H, CACNA2D1, CACNB3, CACNB4, CACNG5, CACNG8, CALB1, CALHM1, CAMK2N2, CAMK4, CAP1, CAP2, CAPG, CAPN3, CASK, CAT, CBFA2T2, CBLB, CCDC40, CCDC88C, CCKAR, CCL5, CCM2, CCN1, CCNB1IP1, CCR5, CD22, CD2AP, CD34, CD36, CD3D, CD40, CD46, CD74, CD79B, CD83, CDC42, CDC42BPA, CDC42BPG, CDH4, CDK4, CDK5RAP1, CDKL1, CDKL5, CDKN2D, CDO1, CDS1, CELA1, CELSR1, CELSR2, CEMIP2, CEP135, CEP83, CEPT1, CES1, CFD, CHAT, CHD1L, CHI3L1, CHL1, CHP2, CHPF, CHRM2, CHRNA5, CHST11, CHST12, CHST14, CHST3, CHST8, CHUK, CIB1, CILK1, CKB, CLCA4, CLCN2, CLCN6, CLEC3B, CLMP, CLN8, CLPX, CNDP2, CNKSR2, CNP, CNR1, CNTN4, COL19A1, COL1A1, COL4A1, COL4A3, COL4A4, COL4A5, COL5A1, COL9A2, COLEC11, COPS2, COQ2, COQ4, COQ7, CORO2A, CPEB2, CPEB3, CPLANE2, CPS1, CRHBP, CRIM1, CRK, CRMP1, CROT, CRYGS, CS, CSF3R, CSNK1A1, CSNK1E, CSNK1G3, CSNK2A1, CSRNP1, CSRNP2, CTH, CTNNB1, CTNNBL1, CUL3, CUL5, CUZD1, CX3CL1, CXCL12, CXCR4, CXXC4, CYB5R4, CYLD, CYP1A2, CYP21A2, CYP2E1, CYP4V2, DAB1, DAB2IP, DACT2, DAPK2, DBH, DBN1, DBNL, DBT, DCTD, DCXR, DDC, DDIT3, DDIT4, DDOST, DDX41, DDX5, DEGS1, DENND4B, DEPTOR, DGKA, DGKD, DGKH, DGKI, DGKZ, DGUOK, DHODH, DHX58, DICER1, DIXDC1, DKK3, DLAT, DLD, DLK1, DLK2, DLX2, DLX5, DMGDH, DMRT2, DNAAF11, DNAI2, DNAJC10, DNAJC15, DNAJC19, DNAJC3, DNM1L, DOK1, DOK4, DPH2, DPM3, DPP3, DPYD, DPYSL2, DQX1, DRC4, DRD1, DRD2, DRD3, DSG2, DUSP1, DUSP10, DUSP11, DUSP19, DUSP2, DUSP9, DYRK2, DYSF, DZIP1L, E2F5, ECEL1, ECT2, EDA, EDF1, EEF1D, EFNA1, EGF, EHD2, EHD4, EHHADH, EIF2AK3, EIF2B4, EIF4G3, ELL, ELMO1, ELOVL5, ELP1, EMX2, ENAM, ENPP2, ENPP5, ENTPD4, ENTPD6, EPB41L3, EPHA2, EPHA5, EPHA7, EPHA8, EPHB4, ERBB2, ERBB3, ERCC3, ERN1, ETFDH, ETNK2, ETV1, EVC, EVI5, EVL, EXOC6, EXPH5, EXT1, EYA3, FABP2, FABP3, FADD, FAM110C, FAM13B, FAR1, FAT1, FBL, FBLN1, FBXL4, FBXO2, FBXW4, FCHO1, FCN3, FECH, FER, FES, FGA, FGD3, FGD4, FGF11, FGF12, FGF17, FGF18, FGR, FITM2, FKTN, FLNA, FLOT2, FLVCR1, FMO1, FMOD, FN3K, FNIP1, FOS, FOSL2, FOXJ1, FRMD7, FRY, FUT8, GABRA1, GABRA4, GAD1, GAD2, GADD45B, GADD45G, GALE, GAPDHS, GART, GATM, GBA2, GBE1, GBF1, GCDH, GCHFR, GCLC, GCLM, GCNT3, GDAP1, GDPD4, GFAP, GFM1, GFRA1, GFUS, GGT7, GHR, GJC1, GLMN, GLO1, GLP1R, GLRA2, GLRB, GMDS, GMFG, GMPR2, GNAI1, GNAI3, GNAL, GNAO1, GNB4, GNG12, GNPNAT1, GNPTG, GNS, GPAA1, GPC4, GPD2, GPER1, GPIHBP1, GPLD1, GPM6A, GPR132, GPR158, GPR173, GPR22, GPR26, GPR35, GPR85, GPR88, GPRC5B, GPS1, GPX2, GRB10, GRHL1, GRIA1, GRIK5, GRK5, GRM7, GSN, GSR, GSS, GSTM3, GSTO2, GUCA1B, GUCY1A1, GUCY1A2, GUF1, GUK1, GXYLT1, GYS1, HADH, HAP1, HCRT, HCST, HELLS, HES5, HINT3, HK1, HMGCR, HNF4A, HOGA1, HOMER1, HOXC4, HPCAL4, HPX, HS2ST1, HSD11B1, HSD11B2, HSD3B7, HSF1, HSF4, HSPA4, HSPA9, HTR1D, HTR2C, HTRA3, ID1, IDE, IDH1, IFIT3, IFNAR2, IFT56, IFT81, IGF1, IGF2, IGFBP2, IGFBP3, IGSF9, IL17B, IL17RB, IL27RA, IL4R, IMPA1, IMPA2, ING5, INHBA, INPP5F, INPP5J, INSC, INSIG2, INTS11, IP6K1, IPMK, IQCB1, IQGAP2, IRAK1BP1, IRAK2, IREB2, IRF9, ISL1, ITGB1BP1, ITPKC, IVNS1ABP, IYD, JAK2, JARID2, JUN, KAT2B, KAT5, KATNA1, KCNA1, KCNAB3, KCNG4, KCNH4, KCNH7, KCNH8, KCNIP2, KCNJ3, KCNJ6, KCNK13, KCNK2, KCNMA1, KCNN1, KCNT2, KIF1B, KIF22, KIF3B, KLF4, KLF7, KLHDC3, KLHL27, KLK14, KLRK1, KYAT1, KYAT3, KYNU, LAD1, LAMB1, LAT, LATS1, LATS2, LBP, LCAT, LCLAT1, LDB2, LDHC, LGALS1, LGI1, LIAS, LIF, LIG3, LIME1, LIMK1, LIN52, LIN7C, LIPA, LIPE, LMO2, LONP2, LPAR2, LPAR3, LPGAT1, LPIN3, LPL, LRP1, LRP4, LRRC4B, LRRC7, LRRK2, LRRN2, LSP1, LTBP3, LTF, LTK, LUM, LZTS1, MAD2L2, MADCAM1, MADD, MAEL, MAML1, MAN1A2, MAN1C1, MAN2A1, MAP1S, MAP2K2, MAP2K4, MAP3K1, MAP3K11, MAP3K6, MAP3K7, MAP7, MAPK1, MAPK10, MAPK12, MAPK4, MAPK8IP2, MAPK9, MAPKAPK5, MAPT, MARK1, MARK2, MAS1, MBD2, MBD4, MBD5, MBTPS2, MCM3, MCM7, MDGA2, ME1, MED1, MED10, MEIS2, MERTK, MESP1, MFAP2, MFF, MIB1, MICALL2, MID2, MINK1, MINPP1, MLST8, MLYCD, MMP14, MMP2, MOB1B, MON2, MPG, MPI, MPP3, MSC, MSN, MTHFD2L, MTMR1, MTMR2, MTTP, MVP, MYH10, MYH2, MYL7, MYL9, MYO5B, N4BP2, NAA35, NAALAD2, NAGK, NAGLU, NANOS3, NBL1, NCF2, NCK2, NCKAP1, NCOA6, NDN, NDNF, NDP, NDST2, NDUFS1, NECTIN2, NECTIN3, NEFM, NELL1, NES, NEU2, NEXN, NFASC, NFATC2, NFE2L1, NFKBIA, NFKBIE, NFXL1, NINJ2, NLGN1, NLRC5, NME4, NME5, NOS1, NOXA1, NPC1, NPHP1, NPR3, NPTN, NPY, NPY1R, NR2F1, NR3C1, NR4A2, NSL1, NT5M, NTM, NTN3, NTNG1, NTRK1, NTS, NUDT12, NUDT4, NUDT7, NUP85, NYAP2, OAT, OBSL1, OCA2, OCLN, OGDH, OGG1, OLIG1, OPA1, OPA3, OPRM1, ORMDL3, OSBPL8, OTC, OTOF, OXA1L, OXCT1, P2RY1, P4HTM, PAK4, PAK5, PANK1, PAPSS1, PAPSS2, PARD6B, PARP1, PARP2, PASK, PAX8, PBRM1, PBX3, PCDH19, PCK2, PCMT1, PCSK1N, PCYOX1, PCYT1A, PDCD4, PDCD6, PDE10A, PDE1B, PDE3B, PDE4A, PDE4D, PDE6B, PDE7B, PDGFC, PDK1, PDK2, PDK3, PDP2, PDPR, PDXP, PELI1, PELI2, PENK, PEX1, PEX13, PEX5L, PEX7, PFDN5, PFKFB2, PFKFB3, PFKM, PFKP, PGAM2, PGAP3, PGR, PHF19, PHGDH, PHPT1, PHYH, PIAS2, PIGK, PIK3C2A, PIK3C3, PIK3CA, PIK3CG, PIK3IP1, PIN1, PIP4K2A, PIP4K2B, PITPNB, PITX2, PKN2, PLA2G3, PLA2G4C, PLA2G6, PLAA, PLAAT3, PLAG1, PLCB2, PLCB4, PLCD1, PLCE1, PLCG2, PLD3, PLD4, PLN, PLP1, PLPP7, PLXNB1, PLXNC1, PMM1, PMP2, PMP22, PNMT, PNPLA8, POLR3H, PPARA, PPARD, PPARGC1A, PPARGC1B, PPCS, PPEF1, PPIP5K1, PPM1A, PPM1B, PPM1K, PPP1CA, PPP1CB, PPP1R1B, PPP1R37, PPP2CB, PPP2R3A, PPP2R5A, PPP4C, PREX1, PREX2, PRICKLE2, PRKAA1, PRKAA2, PRKAB1, PRKAB2, PRKACB, PRKACG, PRKAR2A, PRKCE, PRKCG, PRKCH, PRKCSH, PRKD3, PRKDC, PRLR, PRODH, PROX1, PRPF31, PSEN1, PSEN2, PSMB4, PSMD10, PSMD2, PSMD4, PSTK, PTCHD1, PTGER1, PTGFR, PTGS1, PTK7, PTPN18, PTPRK, PTPRM, PXK, PYGL, PYGO1, QTRT1, RAB10, RAB13, RAB14, RAB26, RAB37, RAB4A, RAB5A, RAC2, RAC3, RAD18, RAD51C, RAE1, RAG1, RALA, RALGAPA1, RALGAPB, RAMP2, RAP1GDS1, RAP2A, RARRES2, RASA1, RASD1, RASGEF1A, RASGRF1, RASGRP1, RASL10B, RBBP6, RBM19, RBM45, RBP4, RC3H1, RCVRN, RELA, RFK, RGL1, RGMB, RGN, RGS14, RGS17, RGS2, RGS20, RGS6, RGS7BP, RGS8, RGS9, RHCG, RHOB, RHOC, RHOT1, RHOT2, RIMS1, ROBO2, ROCK1, ROCK2, RPS6KA2, RPS6KB1, RPS6KB2, RRAGC, RRM2, RSPO3, RUNX1, RUNX3, RUVBL1, RUVBL2, RXRG, RYK, S100A1, S100A8, S100A9, S1PR1, S1PR2, SAMD8, SARDH, SARM1, SBK1, SCAI, SCLT1, SCN1B, SCOC, SCUBE1, SDC1, SDC2, SEC23A, SEC24A, SEC24B, SEC62, SEH1L, SELENOI, SEMA3A, SEMA4C, SEMA7A, SENP1, SEPTIN4, SERGEF, SERINC3, SERPINA1, SEZ6, SFRP5, SGCZ, SGK2, SGMS1, SGPL1, SH3BP2, SH3RF2, SH3TC2, SHANK1, SHISA5, SHPK, SIAH2, SIVA1, SKI, SKIL, SLC10A1, SLC10A3, SLC12A1, SLC12A2, SLC12A5, SLC13A5, SLC14A2, SLC15A3, SLC16A10, SLC16A3, SLC16A5, SLC16A7, SLC17A2, SLC17A8, SLC1A1, SLC1A7, SLC22A8, SLC24A3, SLC25A12, SLC25A13, SLC25A16, SLC25A17, SLC25A21, SLC25A22, SLC25A23, SLC25A27, SLC25A28, SLC25A29, SLC25A37, SLC25A38, SLC26A1, SLC26A4, SLC26A6, SLC27A1, SLC27A2, SLC27A3, SLC2A2, SLC30A6, SLC30A7, SLC32A1, SLC35D2, SLC36A1, SLC38A5, SLC38A7, SLC39A10, SLC39A6, SLC4A4, SLC4A7, SLC5A1, SLC5A5, SLC5A6, SLC5A7, SLC6A12, SLC6A6, SLC6A9, SLC7A10, SLC7A7, SLC7A8, SLC7A9, SLC9A2, SLC9A4, SLC9A5, SLC9B2, SLCO1C1, SLCO2B1, SLCO4A1, SLITRK3, SLITRK6, SMAD6, SMC4, SMPD3, SMUG1, SNAP91, SNCG, SNPH, SNTA1, SNX13, SNX16, SOCS2, SOCS4, SOCS5, SOD1, SORD, SOS1, SOX15, SOX4, SP100, SP4, SPAG16, SPAST, SPDEF, SPEF2, SPIDR, SPOCK1, SPOCK2, SPP1, SPP2, SPRED1, SPRED3, SPRY2, SPRY4, SPTB, SPTBN4, SPTLC2, SRCIN1, SRGAP1, SRGAP3, SRP54, SRR, STARD13, STAT5B, STAT6, STING1, STK17A, STK38, STRA6, STRN, STXBP4, STXBP5, STYXL1, SUCLA2, SUCLG1, SULF1, SULF2, SULT1B1, SUZ12, SYBU, SYK, SYNDIG1, SYNE1, TACR2, TAF7, TALDO1, TANC1, TAOK1, TAOK3, TAS2R4, TEKT2, TENM4, TERT, TESK2, TESPA1, TFAP2B, TFCP2L1, TFE3, TGFB1, TGFB1I1, THAP12, THBD, THBS1, THBS3, THOC5, THRB, TIAM1, TICAM1, TIMP1, TLK1, TLK2, TLL1, TMEM64, TMEM67, TMEM86B, TNFAIP3, TNFRSF14, TNFRSF19, TNFRSF1B, TNIP1, TNIP2, TNK1, TNKS2, TNNI1, TNNT2, TOP2A, TOX2, TOX3, TP53, TP53INP1, TPD52L1, TPK1, TRAF7, TRHR, TRIB1, TRIB2, TRIM24, TRIM32, TRIP10, TRPC3, TRPC4, TRPC5, TRPC6, TRPM3, TRPM4, TRPM7, TRPV6, TSC1, TSPAN12, TTBK2, TTPA, TUB, TWSG1, TYK2, TYROBP, UAP1, UBASH3A, UBASH3B, UBE2D1, UBE2L6, UBR1, UBR2, UCHL1, UCN, UGCG, UHMK1, ULK2, ULK3, UNC119, UNC13B, UNC5D, UQCRC2, URI1, UROS, USP33, USP37, USP8, UXT, VAMP5, VCP, VEGFA, VIM, VIP, VPS28, VPS4B, VPS54, WDR35, WEE1, WIF1, WIPF3, WNK3, WNT10B, WNT2, WNT5A, XDH, XPR1, XRCC5, XRCC6, YAF2, ZAP70, ZBTB16, ZC3HAV1, ZDHHC13, ZFAT, ZFP36, ZFP37, ZGPAT, ZIC3, ZYX

Column: acel0014-0352-sd2.xlsx-Maximum_lifespan-Biological_GO_functions_for_genes_whose_expression_variation_associates_with_maximum_lifespan
Genes (964): A2M, AADAT, AASS, AATF, ABCB11, ABCD1, ABCD3, ABCE1, ABCG2, ABHD12, ABHD5, ABL2, ACACA, ACAD11, ACAD8, ACADL, ACE2, ACER2, ACOX1, ACP3, ACTA2, ACTN1, ACVR2A, ADAM22, ADAMTS1, ADAP2, ADAR, ADGRB1, ADGRE1, ADGRL1, ADK, ADM, ADORA1, ADORA2A, ADORA3, ADRA1D, ADRA2B, ADSS2, AFAP1L2, AGAP2, AGK, AGPAT3, AK1, AK2, AK9, AKAP12, AKAP6, AKR1D1, ALAS2, ALDH18A1, ALDOC, ALKBH7, ALS2, ANGPT2, ANK2, ANKRD42, ANO3, ANOS1, ANXA7, AOAH, AP2M1, APBA1, APBB1, APC, APOC2, APP, AQP4, ARFGEF1, ARHGAP15, ARHGAP18, ARHGAP20, ARHGAP29, ARHGAP30, ARHGAP4, ARHGDIG, ARHGEF10L, ARHGEF9, ARL2, ARL4A, ARL4C, ARL6, ASCC3, ASIC3, ASIC4, ASPA, ATF4, ATOH8, ATP11B, ATP1B1, ATP2A2, ATP2B1, ATP5F1A, ATP5PB, ATP7A, ATP8B1, AUH, AUTS2, AVIL, AVPR1A, AVPR2, B4GALNT1, B4GALT2, B4GALT4, B4GALT6, B4GALT7, BAD, BBOX1, BCKDHB, BCKDK, BCL10, BCL11B, BCL3, BCR, BEST1, BHLHE22, BICDL1, BIN1, BLVRB, BMP1, BMP7, BOK, BPNT1, BRAF, C1GALT1, C1QTNF2, C1QTNF3, C5, CA14, CA3, CACNA1A, CACNA1D, CACNA1H, CACNB3, CACNB4, CACNG5, CACNG8, CALB1, CALHM1, CAMK4, CAP1, CAPG, CAPN3, CASK, CBFA2T2, CBLB, CCDC40, CCN1, CCN2, CCNB1IP1, CCR5, CD34, CD40, CD63, CD74, CD8A, CD9, CDC42, CDC42BPA, CDK5RAP1, CDKL1, CDKL5, CDO1, CDS1, CELA1, CELF1, CELSR1, CEP70, CEPT1, CHAT, CHD7, CHI3L1, CHL1, CHRM2, CHRNA5, CHRNB1, CHST12, CHST3, CHUK, CIDEC, CILK1, CKB, CLCA4, CLN8, CLNK, CLPX, CLU, CMYA5, CNDP2, CNKSR2, CNN1, CNOT6, CNOT6L, CNOT8, CNP, CNR1, CNTN4, COL19A1, COL1A1, COL4A1, COL4A3, COL4A4, COL5A1, COL6A2, COLEC11, COQ4, COQ7, CPEB2, CPEB3, CPLANE2, CPS1, CPT1A, CRHBP, CRK, CRMP1, CRYBB2, CSNK1A1, CSNK1E, CTH, CTNNB1, CUL3, CUL5, CX3CL1, CXCL12, CYB5R4, CYP4V2, DAB1, DAPK2, DBH, DBN1, DBNL, DBT, DCDC2, DCPS, DCTD, DCTPP1, DCXR, DDB1, DDC, DDIT4, DDX3X, DDX41, DDX5, DDX6, DDX60, DENND4B, DGKD, DGKZ, DHODH, DICER1, DKK3, DLAT, DLD, DLL3, DLX2, DLX5, DNAAF11, DNAJC15, DNASE1L3, DNM1L, DOHH, DOK4, DPH2, DPYD, DQX1, DRC4, DSG2, DUSP1, DUSP19, DUSP9, DUT, DYRK2, ECEL1, ECT2, EDA, EDF1, EDNRB, EGF, EGFLAM, EHD2, EIF4G3, ELL3, ELMO1, ELOVL2, ELOVL5, ENPP2, ENPP5, ENPP7, ENTPD4, ENTPD6, EPB41L3, EPHA5, EPHA7, EPHA8, ERBB2, ERCC1, ERN1, ETFDH, ETNK1, ETNK2, ETV4, EVI5, EVL, EXOSC1, FADD, FAM13A, FAM13B, FAT1, FBL, FBXO2, FBXW4, FECH, FES, FGA, FGB, FGD4, FGF12, FGF16, FGF17, FGF18, FGG, FGR, FITM2, FKTN, FLNA, FMO1, FMO2, FN3K, FNIP1, FOLH1, FOS, FOXJ1, FRMD7, FUT8, FZD2, GABRA4, GAD1, GAD2, GADD45B, GALE, GALNT10, GALNT3, GART, GBA2, GCDH, GCHFR, GCLC, GCLM, GFAP, GFM1, GFRA1, GFUS, GGT7, GHR, GLMN, GLRA2, GLRB, GMDS, GMFG, GNAI1, GNAI3, GNAL, GNG12, GPAA1, GPC4, GPD2, GPER1, GPIHBP1, GPLD1, GPR149, GPR88, GPRC5B, GPS1, GRHL1, GRIA1, GRIK5, GRIN3A, GRM5, GRM7, GSK3B, GSR, GSS, GUCA2B, GUCY1A1, GUF1, GUK1, GXYLT1, HAL, HAP1, HCRT, HELLS, HES5, HK1, HOGA1, HOMER1, HPCAL4, HRC, HS2ST1, HSD3B7, HSF1, HSF4, HTR2C, ID1, IDE, IFNAR2, IFT56, IFT81, IFT88, IGF1, IGF2, IGFBP2, IMPA1, INHBA, INPP5F, INPP5J, IP6K1, IPMK, IQSEC3, IRAK1BP1, IRAK2, IREB2, ISL1, ISLR2, ITGA2B, ITGB1BP1, IVNS1ABP, JAK2, JARID2, JUN, KATNA1, KCNA1, KCNA4, KCNAB3, KCNB2, KCNG4, KCNH4, KCNH7, KCNJ3, KCNJ6, KCNK2, KCNMB1, KCNN1, KIF1B, KIF3B, KLF4, KLHL27, KLKB1, KYAT1, KYAT3, KYNU, L2HGDH, LAD1, LAMB1, LAT, LATS1, LATS2, LBP, LCLAT1, LDLR, LEF1, LGALS1, LGI1, LGI4, LIAS, LIMK1, LIN52, LIN7C, LIPA, LIPE, LLGL1, LONP2, LPAR2, LPAR3, LPIN1, LPL, LRAT, LRP1, LRP4, LRRC7, LRRK2, LTF, LTK, LUM, LXN, LZTS1, MAGOH, MAK, MAML1, MAN1C1, MAP1S, MAP2K2, MAP3K1, MAP3K6, MAP7, MAPK1, MAPK10, MAPK12, MAPK13, MAPK4, MAPK8, MAPK8IP2, MAPK9, MAPKAPK5, MAPT, MARK2, MAS1, MBD4, MCM3, MCM7, MDH1, ME1, MED1, MEIS2, MESP1, MGAT3, MGRN1, MGST2, MICALL2, MIER1, MME, MMP14, MOB1B, MON2, MPG, MPI, MSH2, MSR1, MTF1, MTF2, MTHFD2L, MTMR2, MTTP, MUTYH, MVP, MYH10, MYL9, N4BP2, NAA35, NAALAD2, NAGS, NCK2, NCKAP1, NCOA6, NDE1, NDNF, NDRG4, NDUFS1, NECAB3, NEFM, NEK8, NEU2, NFASC, NFE2L2, NFKBIA, NFKBIE, NLGN1, NLRC5, NME4, NOS1, NOXA1, NPAS3, NPC1, NPHP1, NPR3, NPTN, NQO2, NR2F1, NR3C1, NSF, NSL1, NT5M, NTN3, NTNG1, NTRK1, NTS, NUAK2, NUDT12, NUDT4, NUDT7, NYAP2, OAT, OBSL1, OCLN, OGDH, OGG1, OLIG1, OPA1, OPA3, OPTN, ORMDL3, OSR2, OTOF, OXA1L, P2RY1, P4HA1, P4HTM, PANK1, PAPSS1, PAPSS2, PARD6B, PARP3, PARVB, PASK, PAX8, PAXIP1, PBX3, PCDH19, PCMT1, PCYT1A, PDCD6, PDE10A, PDE1B, PDE3B, PDE4A, PDE4C, PDE4D, PDE7B, PDK1, PDK3, PDP2, PDPR, PELI1, PELI2, PENK, PEX1, PEX11A, PEX13, PEX7, PFKFB2, PFKFB3, PFKP, PGAM2, PGAP3, PHYH, PIAS2, PIGK, PIK3C3, PIK3CA, PIK3CG, PIN1, PIP4K2A, PIP4K2B, PITPNB, PKN2, PKP3, PLA2G4C, PLA2G6, PLA2R1, PLAA, PLAAT3, PLCB2, PLCD1, PLCE1, PLN, PLXNB1, PMM1, PMP22, PNPLA8, PNPT1, PPARA, PPARD, PPARGC1A, PPP1R8, PPP2CB, PPP2R3A, PPP2R5A, PPP3CA, PREX1, PREX2, PRKAA1, PRKAA2, PRKAB2, PRKACB, PRKAR2A, PRKCE, PRKCH, PRKCI, PRKDC, PROC, PRODH, PRX, PSMD4, PSTK, PTCHD1, PTK7, PTPRM, PXK, QTRT1, RAB10, RAB13, RAB22A, RAB26, RAB37, RAB4A, RAB9A, RAC3, RALGAPA1, RALGAPB, RAP1GDS1, RAP2A, RAP2B, RARG, RARRES2, RASA1, RASD1, RASGEF1A, RASGRP1, RBM45, RBP4, RC3H1, RELA, RFK, RGMB, RGN, RGS14, RGS16, RGS2, RGS6, RHCG, RHEBL1, RHOC, RHOT1, RIMS1, ROBO2, ROCK1, ROCK2, RPL14, RPS5, RPS6KA2, RPS6KB1, RPS9, RRAGC, RUNX1, RUVBL2, RYK, S100A8, S1PR1, SACM1L, SAMD8, SARDH, SARM1, SBK1, SCAI, SCLT1, SCN2B, SDC1, SEC24A, SEC24B, SEC62, SELENOI, SEMA3A, SEMA4C, SEMA4F, SEMA7A, SENP1, SEPTIN4, SERINC2, SERINC3, SERPINA1, SERPINE1, SERPINF2, SERPING1, SEZ6, SFMBT1, SGK2, SH3TC2, SHANK1, SHARPIN, SHISA5, SHPK, SIAH2, SIVA1, SKIL, SLC10A1, SLC12A5, SLC13A5, SLC16A10, SLC16A7, SLC17A8, SLC19A1, SLC1A1, SLC1A7, SLC22A4, SLC22A5, SLC25A12, SLC25A13, SLC25A16, SLC25A17, SLC25A21, SLC25A23, SLC25A38, SLC25A39, SLC25A4, SLC26A1, SLC26A6, SLC27A1, SLC27A2, SLC27A3, SLC2A4, SLC30A6, SLC30A7, SLC32A1, SLC33A1, SLC36A1, SLC38A4, SLC38A5, SLC38A7, SLC39A10, SLC39A6, SLC4A4, SLC4A7, SLC5A1, SLC5A5, SLC5A7, SLC6A12, SLC6A6, SLC6A9, SLC7A2, SLC7A8, SLC7A9, SLC9A2, SLC9B2, SLCO1A2, SLCO2B1, SLIRP, SLITRK3, SMC4, SNCG, SNPH, SNTA1, SNX13, SNX16, SOCS2, SOCS5, SOD1, SOS1, SOX15, SP100, SP4, SPAG16, SPAST, SPEF2, SPNS2, SPOCK1, SPOCK2, SPP1, SPRED1, SPRED3, SPTBN4, SQSTM1, SRC, SRGAP1, SRGAP3, SRR, STARD13, STAT5B, STAT6, STING1, STK38, STRN, STXBP5, SUCLA2, SUCLG1, SULF1, SULT1B1, SYDE2, SYK, SYNDIG1, SYNE1, TALDO1, TAOK1, TAOK3, TBC1D2, TENM4, TESC, TESPA1, TET2, TFCP2L1, TGFB1I1, THBD, THBS1, THRB, TICAM1, TIMM8B, TIMP1, TINF2, TJP2, TLK1, TLK2, TLN1, TMEM64, TMEM86B, TMF1, TNFAIP3, TNFRSF14, TNFRSF19, TNFRSF1B, TNIP1, TNK2, TNKS2, TNNT2, TOX3, TP53, TPD52L1, TPK1, TPRN, TRAF7, TRIM24, TRIM32, TRIP10, TRPC1, TRPC3, TRPC4, TRPC5, TRPC6, TRPM7, TRPV3, TSC1, TSPAN12, TSPYL5, TSSK3, TTLL6, TTPA, TWSG1, TXNRD1, TYK2, TYROBP, UBE2L6, UBQLN1, UBR1, UBR2, UBR3, UCHL1, UCN, UGCG, UHMK1, UNC119, UNC13B, UNC5D, UQCRC2, UROC1, USP33, USP37, USP47, USP8, UTP15, VIM, VIP, VPS4B, WDR1, WDR35, WEE1, WNK3, WNK4, WNT10A, WNT10B, WNT5A, WNT9A, XRCC5, XRCC6, ZAP70, ZBTB16, ZC3HAV1, ZFP36, ZYX

Column: acel0014-0352-sd2.xlsx-Metabolic_rate-Biological_GO_functions_for_genes_whose_expression_variation_associates_with_metabolic_rate
Genes (379): AADAT, AASS, ABCA3, ABCD1, ABCD3, ABHD5, ABL2, ACADVL, ACE2, ACOX1, ACP3, ADAMTSL4, ADARB1, ADCY1, ADCY5, ADGRB1, ADGRL1, ADK, ADM, ADORA1, ADORA2A, ADRA1A, ADRA1B, ADRA1D, ADRA2B, ADSS2, AGAP2, AGPAT3, AKAP12, ALB, ALKBH7, ANKRD13C, AQP4, ARG2, ARHGAP20, ARHGAP33, ARHGDIG, ATP2A2, ATP5F1A, ATP6V0A4, AVPR1A, B2M, B4GALT2, B4GALT4, BBOX1, BCAT1, BCAT2, BCL10, BCL11B, BCL3, BMP7, BPGM, BRDT, BRPF1, BTG3, CACNA1A, CACNA1D, CACNA2D2, CACNB3, CACNB4, CAMK4, CAPN1, CBLB, CD36, CD74, CDAN1, CDC50B, CDK5RAP1, CDR2, CELA1, CEP83, CERK, CHAT, CHD3, CHRM2, CHRM3, CHST3, CLN8, CLU, CNKSR2, CNN1, CNR1, CNTN4, CPEB3, CSRNP3, CTH, CX3CL1, CYB5R4, CYLD, DBT, DDX5, DEGS1, DENND4B, DGKZ, DLX2, DLX5, DLX6, DNAJB5, DOK1, DPYSL2, DRD1, DRD2, DSEL, DYSF, DZIP1L, EFNB3, EHD2, EHD4, ELAPOR1, ELL3, ELMO1, ELOVL2, ELOVL5, EPHA7, EPHB2, ERBB2, ERBB3, FABP2, FADD, FADS2, FAM13B, FBXO2, FGA, FGF12, FGR, FHL5, FITM2, FKTN, FOXP1, FRMD7, GABRA1, GAD1, GAD2, GATM, GBA2, GCDH, GCLC, GCLM, GFAP, GLRB, GNAL, GNAZ, GPAA1, GPC4, GPD2, GPR88, GPRC5B, GRIA1, GRIA2, GRIK5, GRM7, GSG1L, GTF2IRD1, HAP1, HES5, HIVEP3, HTR2C, IGF1, IGF2, IL17RB, ILDR2, INPP5D, INPP5F, INPP5J, IPMK, IQCB1, IQGAP2, IRX3, ISL1, JAG1, JUN, KCNAB1, KCNB1, KCNH7, KCNIP2, KCNJ3, KCNJ6, KCNK2, KCNQ1, KLF5, KYAT1, KYAT3, LBP, LCLAT1, LDLR, LGALS1, LIPE, LONP2, LPAR3, LPL, LRP4, LRRC7, LRRN2, LRRTM3, LTK, LUM, MAFF, MAPK9, MARK2, MAS1, MBD5, MCAM, ME1, MEIS2, MGMT, MPP3, MSC, MSR1, MVK, MVP, MYH10, MYH14, NAA35, NCKAP1, NDRG1, NECTIN2, NEFM, NEU2, NFE2L2, NFKBIE, NKX2-1, NLGN1, NPC1, NQO2, NR2F1, NSL1, NTN1, NTRK1, OCA2, OGDH, OPA1, PAK5, PARP1, PAXIP1, PBX3, PBX4, PCBD1, PCK2, PDE10A, PDE1B, PDE7B, PDPR, PEMT, PENK, PEX1, PEX13, PGR, PHGDH, PIEZO1, PIK3IP1, PIN1, PIP4K2A, PKN1, PKP3, PLAA, PLAG1, PLCB2, PLCE1, PLEKHA8, PLK2, PLP1, PMP22, PNPLA8, PPCS, PPEF1, PPM1E, PPP1CA, PREX1, PRICKLE2, PRKAA2, PRKAB2, PRODH, PSMD4, PSME4, PTGER1, PURB, RAB13, RASAL1, RASGEF1A, RFWD3, RGS14, RGS17, RGS20, RGS6, RGS9, RIMBP2, RRAGC, RXRG, SAMD8, SARDH, SAT1, SCUBE1, SEMA3A, SEMA4C, SEPTIN4, SEZ6, SFMBT1, SGIP1, SGK2, SGMS2, SH3BP2, SLC10A1, SLC12A2, SLC16A10, SLC16A3, SLC17A8, SLC19A1, SLC22A5, SLC27A2, SLC29A3, SLC30A4, SLC32A1, SLC34A1, SLC5A1, SLC5A11, SLC5A8, SLC6A6, SLC6A9, SLC7A7, SLC7A9, SLC9A6, SLCO3A1, SLITRK3, SMPD3, SNX16, SOCS5, SPP1, SPPL3, SPRED3, SRC, SRCIN1, SRGAP3, SRPX, SRR, SSTR4, STK38, STXBP5, SUZ12, SYBU, TAC3, TAF7, TASP1, TFEB, TGFB1I1, THBS1, TJP2, TLK1, TLN1, TNFAIP8, TNFRSF14, TNFRSF1B, TP53BP2, TPCN2, TRERF1, TRHR, TRIM32, TRIM35, TRIM9, TRIP10, TRPC5, TRPM7, UBE2D1, UBE2L6, UNC119, UNC13A, USP13, VAMP5, VIM, VIP, VPS54, VTN, WIPF3, WNK3, XPR1, YAF2, ZAP70, ZBTB16, ZFP36, ZFP37

Column: acel0014-0352-sd3.xlsx-Gestation_period-Molecular_GO_functions_for_genes_whose_expression_variation_associates_with_gestation_period
Genes (400): AADAT, AARS1, ABCD1, ABCD3, ABI1, ACADL, ACE2, ACOX1, ACOX2, ACSL5, ACTA1, ACVR2A, ADAM28, ADAMTS1, ADAMTS13, ADAMTS5, ADAP2, ADK, ADPRH, ADSS2, AGAP2, AK1, AK8, AK9, AKAP6, ALAS2, ALDH18A1, ALDH6A1, ANKLE2, ANO3, ANXA9, APBA1, APH1B, APP, ARL4A, ASIC4, ASPA, ASRGL1, ATF4, ATG4A, ATG4B, ATG4C, ATP1A1, ATP1B1, ATP2A1, ATP5F1A, ATRX, BCKDHB, BCL11B, BCR, BDH2, BEST1, BRAP, C3, C3AR1, C5, CACNA1D, CACNB3, CACNB4, CACNG5, CAPN1, CASK, CBR1, CBR4, CCN1, CD46, CDKL1, CDS1, CELA1, CFD, CHD1L, CHI3L1, CHRNA2, CHRNA5, CHRNB1, CHST11, CHST13, CHST14, CILK1, CKB, CLCN5, CLEC3B, CLPX, CNDP2, CNP, COL13A1, COQ2, COX6A2, CPS1, CRIM1, CRYL1, CSNK1A1, CSNK1G1, CTBS, CTH, CYB5R4, CYBB, CYP26B1, DAB1, DAO, DAPK2, DARS2, DCTPP1, DHODH, DHRS2, DLAT, DLD, DLGAP3, DLST, DLX5, DNM2, DPP10, DPP7, DPYD, DRD1, ECEL1, EPHA5, EPHA7, EPHA8, ERBB2, ERCC1, ERN1, ETFA, ETFDH, FABP7, FADD, FAM20C, FAT1, FBXW4, FHL1, FN1, FN3K, FOLR1, FST, FZD2, GABPA, GAD1, GAD2, GALE, GBA2, GCDH, GCH1, GCLC, GEM, GFAP, GFRA1, GMDS, GNAL, GNL3, GNS, GPAA1, GPIHBP1, GPX2, GRIK5, GRK5, GSK3B, GSR, GSTA4, GUCY1A1, GUK1, GXYLT1, GXYLT2, HADHA, HAP1, HGFAC, HNRNPA1, HSF1, HSPA4L, HTRA1, HTRA3, IDE, IL1RAPL1, IMPA1, IMPA2, IPMK, ITGA5, ITGB1BP1, ITGB7, ITIH1, ITM2B, KCNA4, KCNB2, KCNJ3, KCNJ6, KCNJ8, KCNN1, KCNT2, KLF4, KLK14, KLK5, KLK7, KRAS, KYAT1, KYAT3, L2HGDH, LATS1, LATS2, LDLR, LIAS, LIN7C, LIPA, LNX1, LNX2, LONP2, LRAT, LRP1, MAN1C1, MAP2K2, MAP3K11, MAP4K4, MAPK10, MAPK11, MAPK12, MAPK9, MAPKAPK5, MARK2, MAS1, MAT2A, MBD4, MCM4, MCM7, MCU, ME1, MFGE8, MGMT, MIOX, MME, MPG, MPP3, MSL2, MTMR6, MTRR, MYH10, MYH14, NAALAD2, NAGK, NCS1, NDRG1, NECTIN2, NECTIN3, NFKBIA, NOL9, NOS1, NQO2, NTHL1, NUDT7, OCA2, OGDH, OGG1, OPA1, OTC, OXSR1, P2RX7, P2RY4, PANK1, PAPSS1, PARP1, PCK2, PCOLCE2, PCSK2, PDCD6, PDE10A, PDE4A, PDE4D, PDGFRB, PDK1, PDK2, PDXK, PEX13, PEX19, PEX5, PEX7, PFKP, PHGDH, PIM1, PITPNB, PKN1, PKN2, PKP3, PLEKHA8, POGLUT1, POLD2, POLR3C, PRCP, PRF1, PRKAA2, PRKAR2A, PRKCI, PRKDC, PRODH, PSMD4, PSTK, PTPRM, PURB, RAB10, RAB13, RAB22A, RAB26, RAC3, RHCG, RHOH, RMI1, RPS6KA2, RRAGC, RYK, S100A4, S100A6, S100A9, SARDH, SCN1B, SCN2B, SEMA7A, SENP1, SEPHS1, SEPTIN6, SERPING1, SHD, SHMT1, SLC12A5, SLC18A3, SLC19A1, SLC22A8, SLC25A12, SLC25A13, SLC25A16, SLC27A2, SLC30A7, SLC32A1, SLC35A2, SLC43A1, SLC44A2, SLC46A1, SLC5A11, SLC6A12, SLC6A6, SLC6A9, SLC7A1, SLC9A2, SLCO1C1, SLCO2B1, SNTA1, SNX13, SNX27, SNX8, SOCS2, SP4, SPG7, SPPL3, SRC, SREBF2, SRMS, SRR, STAT1, STIM2, STING1, STK26, STK38, STN1, SUCLA2, SUCLG1, SYK, TAOK1, TAOK3, TESC, TESK2, TGM2, THBS3, THOP1, TLK2, TLN1, TNFRSF14, TNFRSF1A, TNFRSF1B, TOP2A, TP53, TPK1, TPP2, TRPC1, TRPC4, TRPC5, TRPC6, TRPM7, TRPV3, TTPA, TXNRD1, TYK2, UBR2, UCHL1, UNG, USP13, VCAM1, VIM, VPS4B, VSNL1, WNK3, WNK4, XPC, XYLB, ZAP70, ZFYVE26

Column: acel0014-0352-sd3.xlsx-Weaning_time-Molecular_GO_functions_for_genes_whose_expression_variation_associates_with_weaning_time
Genes (713): AADAT, ABCA1, ABCD1, ABCD3, ABHD5, ABI1, ACACA, ACADL, ACADM, ACADVL, ACE2, ACOT8, ACOX1, ACOX2, ACSL6, ACTB, ADAM28, ADAM8, ADAMTS1, ADAMTS13, ADAMTS3, ADAMTS5, ADAMTS8, ADAP2, ADCY4, ADK, ADORA2A, ADSS2, AGAP2, AGRN, AK1, AKAP11, AKAP12, AKAP5, ALDH6A1, AMN, ANO3, AOAH, APBA1, APC, APH1B, ARFIP2, ARL2, ARL4A, ARPP19, ARRB2, ARSB, ARSJ, ARSK, ATF1, ATF4, ATG4C, ATP1B2, ATP2A2, ATP5F1A, ATP7A, ATP7B, AXIN2, BAAT, BAD, BCL10, BCL2L1, BCR, BIN1, BMP1, BMP7, BMPR1A, BRAF, BST1, C3AR1, C5AR1, CACNA1D, CACNA1F, CACNA2D1, CACNA2D3, CACNB3, CACNB4, CACNG5, CALHM1, CAMK4, CAP2, CAPN1, CAPN3, CAPNS1, CAT, CCL2, CCL5, CCN1, CCS, CD2AP, CD34, CD3D, CD40, CD46, CD6, CD69, CD74, CDC42, CDC42BPA, CDH2, CDK13, CDK17, CDK4, CDK5RAP2, CDKL1, CDKL5, CDS1, CEPT1, CETN3, CFD, CHRNA5, CHUK, CILK1, CITED2, CKB, CLCA4, CLCN2, CLEC3B, CLPX, CLU, CMPK1, CNTN1, COL13A1, COL25A1, COQ2, CPB1, CPS1, CRIM1, CRY2, CRYL1, CSNK1A1, CSNK1E, CSNK1G3, CSNK2A1, CSRNP2, CSTB, CTH, CTNNB1, CUL2, CUL5, CXCR4, CYB5R4, CYLD, CYP1A2, DAB1, DAB2IP, DAPK2, DARS2, DBT, DDC, DDX5, DDX56, DGKD, DGKZ, DHODH, DLAT, DLD, DMBT1, DMGDH, DMPK, DNASE1L3, DNM1L, DOC2B, DPP10, DPP4, DPP7, DPYD, DPYSL2, DRD1, DRD3, DRD5, DTX1, DUSP1, DUSP19, DUSP2, DYRK1B, DYRK2, DYSF, ECEL1, EDF1, EEA1, EGF, EGR2, EHHADH, EIF2AK3, ELP1, ENG, ENPP1, ENPP2, ENPP7, EOMES, EPB41, EPHA2, EPHA5, EPHA7, EPHA8, EPHB4, EPS8, ERBB2, ERCC1, ERN1, ETFDH, ETNK1, ETNK2, EVI5, F8, FABP3, FABP7, FADD, FAM20B, FBL, FBXO2, FBXW5, FCHO2, FER, FES, FGD3, FGF12, FGR, FLNA, FLT3, FMNL1, FN3K, FOXRED2, FST, FYN, GABRA1, GAD1, GAD2, GALE, GAPVD1, GATB, GCDH, GCLC, GCLM, GEM, GHR, GIMAP7, GJB2, GLDC, GLMN, GLRA2, GLRB, GMDS, GNAI1, GNAI3, GNAL, GNB5, GNG12, GNL3, GNPTG, GNS, GPAA1, GPIHBP1, GPLD1, GPN2, GPX2, GRB7, GRHPR, GRIA1, GRK2, GRM7, GSR, GSTM3, GUCA1B, GUCY1A1, GUK1, GYS1, H2AX, HCFC2, HCLS1, HDAC5, HEY2, HIP1R, HIPK2, HK1, HK3, HMGCR, HNF4A, HSPA4, HSPA4L, HTRA3, IDE, IDH1, ILK, IPMK, IRAK2, ITGAV, ITIH1, ITM2B, ITPK1, ITPKC, JAK2, JUN, KAT2B, KAT5, KATNA1, KCNA1, KCNA3, KCNH7, KCNH8, KCNJ3, KCNJ6, KCNJ8, KCNK13, KCNK2, KCNN1, KCNT2, KDM1B, KLF4, KLF7, KLK14, KLK7, KYAT1, KYAT3, LAMB1, LAMC2, LAT, LATS1, LATS2, LCAT, LCN2, LDB2, LDLR, LEF1, LGALS1, LIME1, LIPA, LIPC, LIPE, LMTK2, LONP2, LPL, LRAT, LRP1, LTK, LYPLA1, MAD2L2, MAML1, MAP2K2, MAP3K11, MAP3K12, MAP3K6, MAPK1, MAPK10, MAPK12, MAPK8IP2, MAPK9, MAPKAPK5, MAPT, MARCHF5, MARCHF6, MARK1, MAS1, MAT2A, MCM3, MCM4, MCM7, MCTP1, MCU, ME1, MED11, MED6, MGMT, MGST1, MID2, MINK1, MINPP1, MMD, MME, MMP15, MOB1B, MSL2, MSN, MTF1, MTMR6, MTPAP, MTRR, MTTP, MTUS1, MVP, MYCBP, MYH9, MYO5B, MYOF, MYSM1, N4BP2, NAGK, NCEH1, NCF2, NCOA6, NDNF, NDUFA13, NFKBIA, NHERF2, NIN, NME4, NOL9, NOS1, NPLOC4, NPR3, NR1I2, NR2F1, NR3C1, NUCB1, NUCLEOLIN, OAS1, OCA2, OPA1, OPRM1, OTC, P2RY4, PANK1, PAPSS1, PCOLCE2, PCSK2, PCYOX1, PCYT1A, PDE10A, PDE1B, PDE3B, PDE4A, PDE4D, PDE6B, PDE7B, PDK1, PDK2, PDK3, PEMT, PEPD, PEX1, PEX19, PFKFB2, PFKM, PHKG2, PHLDA3, PIAS2, PIK3C2A, PIK3CA, PIN1, PIP4K2C, PITRM1, PITX2, PKN2, PKP3, PLA2G4C, PLA2G7, PLAA, PLAAT3, PLCB2, PLCD1, PLCE1, PLCG2, PLEKHA3, PLEKHA8, PLN, PLP1, PLXNB1, PMP2, PNPLA8, PNPT1, POLD2, POLD4, POLL, POLR2C, POMK, PPARA, PPARD, PPP1R15A, PPP1R1A, PPP1R1B, PPP1R2, PPP1R37, PPP1R8, PPP2R5A, PPP3CA, PRCP, PRF1, PRKAA2, PRKAB1, PRKAB2, PRKACB, PRKAR2A, PRKCE, PRKCH, PRKCI, PRKCSH, PRKD2, PRKDC, PRLR, PRMT3, PRODH, PRPF6, PSMD2, PSMD4, PSTK, PSTPIP1, PTDSS2, PTK7, PTPRK, PYGL, QRSL1, RAB10, RAB11A, RAB11FIP4, RAB13, RAB14, RAB26, RAB4A, RAB5A, RAC2, RAC3, RAD51C, RALA, RALGDS, RANBP1, RARA, RARS1, RASA1, RASGRF1, REEP1, RELA, RFK, RFXAP, RGN, RHCG, ROCK1, ROCK2, RPA2, RPS6KA2, RPS6KB1, RPS6KB2, RRAGC, RSPO3, RTP1, S100A4, S100A6, S100A8, S100A9, SARDH, SBK1, SCAF8, SDC1, SDCBP2, SEC62, SELENOI, SELP, SENP1, SEPHS1, SEPTIN6, SERPINE1, SERPINF2, SGMS1, SGMS2, SH3RF2, SHD, SHMT1, SHPK, SIAH2, SIT1, SKAP1, SKI, SLC12A5, SLC12A7, SLC15A3, SLC16A7, SLC22A8, SLC24A3, SLC25A12, SLC25A13, SLC25A16, SLC25A28, SLC25A29, SLC25A3, SLC27A2, SLC30A4, SLC30A6, SLC30A7, SLC32A1, SLC35A3, SLC38A4, SLC38A5, SLC4A4, SLC5A5, SLC5A7, SLC6A12, SLC6A6, SLC6A9, SLC7A10, SLC9A2, SLCO1C1, SLCO2B1, SLCO4A1, SMC4, SMC5, SNX1, SNX13, SNX16, SNX27, SNX8, SOCS2, SORD, SP100, SP4, SPAG16, SPHK2, SPI1, SPOCK2, SPRED1, SPRY2, SRCIN1, SRMS, SRR, STIM2, STING1, STK10, STK17B, STK38, STRN, STX1A, SUCLG1, SUDS3, SULF1, SULF2, SYK, SYT6, TAF10, TAF4, TAF7, TAMALIN, TAOK1, TASP1, TAX1BP1, TBC1D2, TBK1, TEF, TESC, TESK2, TFAP2B, TGFB1, TGFB1I1, THBS1, THBS3, THRB, TIAM1, TIMP1, TJP2, TLK1, TLK2, TLL1, TNFAIP3, TNFRSF14, TNIP1, TNIP2, TOP2A, TOX2, TP53, TPCN2, TPK1, TPP2, TRIB1, TRIB2, TRIM24, TRIP4, TRPC3, TRPC4, TRPC5, TRPC6, TRPM3, TRPM7, TRPV3, TTBK2, TTPA, TWF2, TYK2, UAP1, UBE4B, UBQLN1, UBR1, UBR2, UBXN7, UCHL1, UCN, UFC1, UFL1, UHMK1, ULK2, ULK3, USP11, USP13, USP14, USP3, USP33, USP37, USP42, USP8, VCPIP1, VEGFA, VIM, VPS41, VPS4B, VSNL1, WNK3, WNK4, XPO7, XRCC5, XRCC6, XYLB, YAF2, ZAP70, ZC3HAV1, ZDHHC13, ZFP36
